Source: Rummagene, which extracts columns of genes from supplementary tables. Genes are given as human symbols even where the study used another organism, and not in the table's order.

Genes (39): SREBF1, WNT1, IFNG, COL18A1, RET, PPARD, FGF19, MYD88, NT5E, NRIP1, SCAP, NR1H2, MAP3K1, PPARGC1B, BMP7, HNF4A, SPP1, ATP7B, IL1A, INSR, PTGS2, SPI1, NR1H3, FOXO1, PPARGC1A, PPARA, TNF, KRT17, CSF2, SREBF2, HOXC6, INSIG2, PPARG, KLF15, NR3C1, TNFRSF1A, IL18, OSM, POR
Column: cvy150.nxml--Upstream_regulator
Caption: Table **2**  Upstream regulator analysis based on IPA gene expression analysis of Fibulin-4R/R vs. Fibulin-4+/+ aortasPPARGSREBF2SCAPATP7BPPARGC1ASREBF1PPARACTNNA (group)NR1H3COL18A1INSRNR3C1NR1H2NT5EPPARDKLF15BMP7HNF4APPARGC1BINSIG2FGF19NRIP1HOXC6KRT17PTGS2LTα1β2SPI1PI3K (complex)WNT1OSMPORSPP1RETCSF2MAP3K1IL18TNFRSF1ANFkB (complex)FOXO1TNFMYD88IL1AIFNG

Paper: PMC6198735
